Gene lists read by software from the paper's tables and supplementary files (Rummagene). Names were converted to human gene symbols, whatever the organism studied; row order is not kept.

Genes (13): LAPTM5, NCF4, FCGR3A, TYROBP, HCK, FCER1G, CCR1, LILRB2, CD163, FERMT3, CYBB, ITGAM, SPI1
Column: fimmu-15-1424308.nxml-Table_1-Feature_Name

Genes (9): CCL16, CCR1, CCL23, CCL4, CCL2, CCL5, CD163, CXCL12, CCL7
Column: DataSheet1.docx-0-Node1

Genes (9): CCL16, CCL4, HP, CCL5, CCL2, CCL3, CCL23, CCR1, CCL7
Column: DataSheet1.docx-0-Node2

Paper: PMC11439677
